Source: Rummagene, which extracts columns of genes from supplementary tables. Genes are given as human symbols even where the study used another organism, and not in the table's order.

Genes (487): CTSW, NSUN7, CLEC4D, LBH, ZNF600, TXN, FCER1G, NCF4, AMIGO2, CDC42EP3, GK3, LTB4R, MS4A1, ACYP1, PRAG1, LDHB, ORM1, LACTB, ADGRG3, STXBP2, DRC8, LAMP2, NLRC3, MAP3K20, SOCS3, HCK, SLC26A8, TCN1, ZNF708, DNAJC3, SERPINB2, CLEC4E, ANXA3, METTL9, RNF145, SUCNR1, LCK, IRAK3, BMX, CAMP, SEL1L, H1-6, LILRA6, SH3GLB1, FOLR3, AGFG1, GIMAP7, GOLGA6L4, KCNE3, BRAF, STX3, IL2RB, IL18R1, FLOT1, C5AR1, PSTPIP2, DICER1, GRAMD1C, CCPG1, MMP9, CRYZ, PGS1, TIMP1, TLR5, BMI1, FCRL1, CRTAM, TMEM243, SLPI, GLIPR2, CCL5, PYGL, DUSP3, CPD, LMNB1, OLFM4, GBP3, LTF, FGFBP2, CRISPLD2, SAP30, CREB5, PTX3, CD96, HLA-DPB1, HGF, PLD1, S100A9, ZNF438, RASGRP1, KDM6B, ECHDC3, FFAR2, EVL, BORCS7, SLC16A6, TP53I3, ENTPD1, H4C8, OSCAR, DYNLT3, JCHAIN, ASAP1, CD55, F5, GPRASP1, TRMT11, HYCC2, H2AC18, FCAR, HDAC4, CARD6, SIGLEC9, GPR183, RNF144B, MEGF9, CSF2RA, PLXDC2, CLEC2D, P2RY10, S100P, CD2, CTSD, S100A11, RAB27A, USB1, DEFA4, CCL3, IL1A, BCAT1, ETS2, CLIC3, ZNF439, TBC1D4, SIRPB1, HPSE, SLC22A4, KIF1B, MMP8, CR1, CHPT1, GZMA, PRTN3, KDM7A, DDHD2, STAT4, BCL6, CACNA2D3, MAOA, SMPDL3A, SIRPA, DHRS13, CEBPA, SACS, SULT1B1, SLC24A4, FLVCR2, DRAM1, TNFRSF10C, ZC3H12D, CPA3, ANKRD22, ALOX5AP, GADD45A, IL6R, MCTP2, NQO2, PGLYRP1, P2RX1, MBOAT2, CKAP4, MTF1, LPGAT1, WIPI1, DEFA1, GYG1, SPI1, AIM2, NIBAN1, C12orf57, MATK, NABP1, PFKFB3, NCOR2, MS4A4A, MTMR3, CD63, LRRN1, CPEB4, SGMS2, CMTM4, TLR2, ITM2A, IL17RA, H2BC5, DYRK2, FAM20A, MMP25, PTPRC, AGTRAP, CYP1B1, CD14, GLT1D1, MAP1LC3B, ARHGAP26, CD247, PXK, KCNE1, MSRB2, OLAH, UGCG, C8orf88, SLC11A1, CCL4, KAZN, CFLAR, ZNF266, AKR1C3, GZMB, CLEC5A, ZYX, MAP2K6, CHI3L2, NAMPT, MANSC1, DENND3, CYSTM1, KLRF1, ID3, CST7, GOLGA8N, IL18RAP, RNASE2, SPIDR, CAMKK2, SAMSN1, FBN2, ZFP62, WDFY3, DNTTIP1, CEBPD, TIMP2, PCNX1, VNN1, BASP1, ENO1, GALNT14, B3GNT5, GNLY, ST6GALNAC3, RALGAPA2, IL7R, HMGN3, PGD, CEACAM1, RRAGD, CYBRD1, FAR2, ANKRD9, FNIP1, NFIL3, MAPK14, PROK2, ABHD2, PRKCD, PICALM, ZNF420, ABHD5, PHTF1, IGSF6, FBXL13, STOM, NOC3L, SNX27, RBM47, ALOX5, IL1RN, SLC2A14, LRRN3, BCL2A1, MAP3K7CL, ATP8B4, LCN2, PHF21A, MSRB1, TIGIT, C1QA, LPCAT2, GPR84, ASPH, KLRC3, PHC2, EOMES, CDA, SHPRH, S100A8, S100A12, KCNJ15, GRN, MAN1A1, GPR18, PFKFB2, PLBD1, SLA, ITK, ACSL1, FGD4, FOSL2, ERLIN1, TRIM25, CA4, HK3, IPO11, KLF7, TSPO, PRKX, MGST1, FNDC3B, GCLM, VIM, UPP1, AP2B1, SRPK1, FCGR1A, SERPINB1, SMARCD3, FPR2, ARG1, ADAM9, LIN7A, TMEM263, PLSCR1, C3AR1, DOK3, IL7, GNS, FPR1, NLRC4, SORT1, TLR8, CD160, ZNF404, ELANE, ROPN1L, KREMEN1, SIPA1L2, DSC2, MCEMP1, DGAT2, CD58, SLAMF7, RAB20, TNFAIP6, ERFE, PPP1R3D, PRF1, TMT1B, NOG, CCR3, LMO2, VCAN, CD3G, THEMIS, IQGAP1, DACH1, LILRA2, TSPAN2, ITGAM, TSHZ3, VSIG4, UBE2Q2, CD69, SLC8A1, BPI, FKBP5, TECPR2, MKNK1, ZDHHC19, PVRIG, CD59, FLOT2, C1QB, NPL, TPST1, LRG1, ACER3, KIF13A, NELL2, RGL4, LDLRAP1, DAAM2, FGF13, CD163, CCR1, PPP1R3B, LILRA5, LIMK2, CNIH4, CD3D, CEACAM6, TGFA, USP9Y, LY96, TXK, HIP1, H1-2, ALPL, BST1, CD27, B4GALT5, DYSF, DMXL2, KLRC1, WSB1, CEACAM8, TMEM165, VMP1, QPCT, SIGLEC5, IL1R1, TGFBR3, MGAM, GZMH, ATP6V1C1, RAB31, SQOR, H2BC12L, GAS7, TBC1D8, AP5B1, PLEKHA1, CCR9, RTN3, AKIRIN2, RETN, GZMK, ACOX1, RAB13, CLC, AQP9, C1QC, KLRB1, NAIP, CD36, GRB10, SLC25A37, AZU1, PADI2, MARCKS, CRISP3, HIPK1, GPR27, TDRD9, MYOM2, CENPK, TRAT1, PTPN4, RNASE3, PLXNC1, SEMA4A, ANPEP, KLRC4-KLRK1, CCR7, HLA-DRB4, ATXN1, EMILIN2, CD177, ADM, TSPAN13, SERPINA1, SHOC1, ADGRE2, ATP11B, IL1R2, IMPA2, H2AC7, SPTLC2, IRAG1, GK, HPGD, SLC2A3, H2BC21, CDK5RAP2, PADI4, CD3E, CRY1, HP
Column: medi-104-e41267-s001.xlsx-Table_S2-SYMBOL

Genes (891): PLIN3, TOMM40L, PTGDR2, CDR2, S100A8, IL4R, TESPA1, CD40LG, TBX21, ZNF827, FCRL5, VAMP5, HABP4, TTC39C, CYP1B1, ITK, HNRNPH1, CXCL10, CLEC6A, GARRE1, FAM78A, NCALD, AZI2, PLCG1, POLR2K, SBNO2, CD163, LAMTOR5, PLEKHB1, SIGLEC14, CCDC126, BLNK, CBLB, RNASE2, TARBP1, ITPKB, SOCS1, CXCR5, IRF7, MS4A4A, PPP1R3D, COG2, SCML4, SAP30, CASP5, THEMIS, CCR7, PSENEN, ANAPC1, ARHGEF9, MBOAT2, FMNL3, UGCG, NETO2, CCL28, IL1R1, OLFM4, GLRX, SIDT1, JARID2, RAB5IF, C1QB, H1-6, ST3GAL4, NSUN7, CENPK, BCL2A1, KAT6B, ITFG2, HNRNPA1L2, IL2RB, PDGFC, MYBL1, SDHAF3, BTN3A1, ENO2, DDI2, ZBTB24, AHSP, PLD4, NCOR2, CAMK2D, JAK2, KRT73, RASGRF2, GZMK, CRISP3, LBH, IL1R2, BCL9L, SQOR, DGKG, CLEC2D, EXOC6, SEMA6B, RAB24, SLC4A7, CIITA, CD6, ACSL4, KMT2A, UBE2W, IFI27, RASGRP1, GPR141, ANXA3, CD28, AIM2, CSRNP1, UTP20, HOOK1, MERTK, CYP19A1, HSPB1, SCN9A, CSGALNACT2, METTL16, SGK1, ZNF429, HIP1, CXCR3, PROK2, KLHDC1, YLPM1, FAM117B, DPH3, NECTIN2, MCTP2, PSTPIP2, DYNLT1, DACH1, SIRPG, EVL, C1QA, RPS6KA5, ICOS, C1QC, MMP9, HEBP2, ADA2, PTGDR, UBE2A, WDFY3, DNAJA1, TBC1D4, MLLT3, NDST2, CAMK4, INPP4B, ANXA1, OPLAH, CEACAM8, ABITRAM, FBXO6, B4GALT5, POU6F1, C3AR1, LAS1L, PDCD1LG2, ZDHHC19, BCL3, GPR160, KREMEN1, TGFBI, TMEM120A, MYO10, MYL6, PAQR8, PGS1, TMC8, KLF14, IL1RN, PLXDC1, PIK3IP1, PGAP3, FCRL6, TTC3, IFNGR1, PRKCH, ABLIM1, ANKRD36C, HNRNPDL, STRBP, ATP2C2, FGD4, SOCS3, LIMK2, BATF2, TRABD2A, TRAT1, ZC3H3, CA4, GPR183, SSRP1, PTCH1, SLC26A8, ABCA13, QTMAN, SLC1A3, SMPD3, IKZF3, TLR4, KIF1B, UBXN2B, SYTL2, GPR84, TBC1D8, USB1, TRIB2, ANK3, CD200R1, UTP25, SPTAN1, MLKL, RAB33B, NLRC3, CBX5, KLRC4-KLRK1, KCNE5, DUSP3, LRRN3, VPS9D1, NR2E1, TRIM6, LTF, PADI2, NLRC4, DPEP2, TGFBR3, SLC44A3, DDHD2, SFT2D1, RNF125, TRAF5, SF3B6, CCR1, PLEKHA1, IL18RAP, ADGRG1, TRAF1, PLEKHG3, AFG2A, ARL8A, TRPM2, FGL2, GCNT4, GYG1, MCTP1, HAUS4, ETS2, EXOSC4, ZNF831, LAMTOR3, SLFN12L, ETS1, PLSCR1, CREG1, ABCD2, UBL5, ATP8B2, LMNB1, GIMAP7, CD3G, NCR3, OMG, RNASE3, LY9, NECAB1, NLRP1, IKZF2, RALB, MARCKS, IFITM3, MGST1, VSIG4, CCR4, RTTN, CSTA, PRF1, MILR1, NOP53, TP53I3, CRIP1, PSMA6, FYN, ERCC6, TRERF1, DHRS13, DRAM1, MYC, MSL3, POR, BMX, EIF5B, ATP5MJ, CLSTN1, CEP128, RAB32, SPATC1, KLF12, CD5, BACH2, ZSWIM5, ADM, RHOU, ALOX15, ARMH2, USP28, GTF2I, RNF146, PIK3C2B, TXK, IL7R, POMP, MDN1, RUNX2, WDR3, HSPA6, CD59, CD79A, LYRM1, BCL2, PEAK3, FAM89A, ERI1, CHIT1, FAM20A, CARD6, NUP210, ITPKC, PSMA2, HLA-DMB, ADAM28, MAP2K6, GOLGA8A, SLC22A4, SLC25A28, VNN1, MAL, DYNLT5, FCER1A, TMEM260, UBE2F, SYNE2, MMP8, GSKIP, CCRL2, SLFN5, EXT1, ITM2A, ARHGEF18, TIFA, CD22, LRRN1, CPA3, F5, EEF2K, CD2, TPP2, KCNMA1, SCFD2, LILRB4, NRN1, ATP6V1C1, GRAMD1A, ITPR3, PIERCE2, CD4, CDC25B, SDAD1, LRG1, NME8, FLOT1, AGFG2, CGB8, YOD1, MCM3, MME, GM2A, CMTM1, TIAM1, OSBPL10, OSBPL3, DSC1, ALDH1A1, FGF13, PSMB6, GADD45B, ATP9A, NCAPD3, MAN1C1, SLC37A3, KLHL3, TRIQK, ANKRD36B, ANKRD22, GADD45A, MAP4K1, ITGA4, PRKCQ, CACNB4, TNFSF13B, TMEM88, GCA, ENTPD7, FEM1C, EEF2, AP3S1, FCER2, NR1D2, GZMM, RASA3, LY96, KBTBD7, PYHIN1, TENM1, KDM1A, CAPZA2, BATF, HBD, PRDM5, KLRF1, PGLYRP1, TMEM176A, EBF1, NDRG2, SNX3, TRIB1, H2BC3, DIS3L, SAMSN1, BLOC1S1, RORA, PABPC4, CHD3, BMS1, H2BC21, PRTN3, ARID5A, S100A12, SLC7A6, ST6GAL1, SLC38A1, TP53, NUCLEOLIN, TSPO, TMED8, CCDC88C, CHSY1, LEF1, TAS2R60, ARG1, FBXO31, PAX5, ESYT1, IFFO2, HGF, CLIC2, ZNF438, AFF3, UBASH3A, PRMT7, LRIG1, SLCO4A1, SIT1, C5orf63, LILRA5, HEG1, ERLIN1, SYCP2, AGFG1, PHC1, GALNT14, RASA4B, TNFAIP6, DPY19L3, TWF1, SSBP2, NAT10, DIS3L2, NMT2, ZDHHC20, H2BC5, HSPA1B, PRAG1, CEBPD, P2RY10, PPP3CC, TNFRSF25, CLEC5A, NEDD4, DDX10, LILRB3, IER3, IFT38, VSIG1, NFIL3, GALNT3, MPRIP, PRKDC, CD300LB, ADGRE3, ROPN1L, RRAGD, PTEN, RCAN3, UBE3D, KCNE1, DSE, PFKFB3, PTGES, CCR3, NUDT16, SRPK1, CEBPB, CD177, LDLRAP1, TMEM165, B3GNT5, LRPPRC, PGD, NEO1, ABTB3, PID1, BMPR1A, LRBA, GRAMD1C, TSHZ3, CD247, TFEC, FLVCR2, PPP4R2, GNLY, ERH, BST2, CSF1R, INSL3, NHS, OLFM2, MAFG, FKBP5, FBXO30, MTHFS, DCUN1D3, BCL11B, TC2N, CTSW, ASPH, AMPD2, GAS7, ACADSB, YIPF1, IL5RA, CAPNS2, EEIG1, ZNF154, EPAS1, AHNAK, TPST1, ELANE, MSRB2, ADAM9, FFAR3, CD274, CTCF, UPP1, HVCN1, SLPI, DRC8, TUBGCP5, CARD11, ANGPT1, IGFBP2, NIPAL3, TMT1B, PDCD4, PPM1N, P2RY8, SERPINB2, H3C8, PCED1B, SPICE1, NOL6, MID2, HSPA9, SRGAP1, TTC12, FCAR, DBP, PCNX2, KRT72, KLLN, MS4A2, CYSTM1, NFKBIA, CHMP7, H4C4, FCER1G, CGAS, SERPINB1, EPHX2, EPHB1, TMEM204, LDHA, PSMA4, RAB20, DGKA, CD160, MTR, RRP1B, S100A9, CD27, QSOX1, ZFP36L2, GCLM, ECHDC3, SPOCK2, CHD6, GPR27, GDF11, KLRG1, SPN, KIF3A, IMPDH2, CHPT1, CKAP4, ALMS1, PLCB1, ANKRD34B, DNAAF10, CCDC141, NOG, LIMA1, HLA-DQA1, EMILIN2, PDSS1, ECI2, ZBED11, ZNF33B, TCEA3, DYSF, CD300LD, GALT, HLTF, HMGN3, AP3M2, SPTBN1, NFATC2, SH3GLB1, KCND1, CNEP1R1, ACER3, FLT3LG, OXNAD1, CKLF, DAAM2, ADGRG3, MANSC1, MS4A1, ITGB7, MYO9A, PLIN5, SAMD15, TDRD9, RFX7, PLSCR2, MSH2, IL18R1, DOCK9, GCH1, TTN, CCDC71L, PPARG, ITPR1, ACVR1B, C4BPA, EPHA4, PSIP1, GATA3, RFTN1, CDADC1, NT5E, RUNX3, FPR2, ADGRG5, SKAP1, STK39, SLC2A3, ALPL, TMEM63A, OLAH, KL, CD8B, MXD3, AKT3, GNG5, HMGB2, SEPHS2, TSEN34, CCR6, HDAC9, TSPAN18, H2BC14, ETV7, TIPARP, DHRS9, ACSL1, SERPINB10, SAMD3, GRB10, ELAPOR1, TBC1D9, TNFRSF10D, NR3C2, GOLGA8B, TUBA1A, SH3PXD2B, PFKFB2, NFE2, CD3E, LAX1, TXN, MAP3K20, RAD50, ITPRID2, CLEC4D, NELL2, AK5, CCPG1, IRAK3, XRCC4, APOBEC3D, ADGRE1, PECR, ATP2B1, DPP4, S100P, PPP1R16B, LDHB, FGFBP2, PLK3, CNIH4, CASS4, KLHL2, CD101, CXCL16, SPRED2, CLCC1, NIBAN3, PATJ, WLS, LCN2, PNPLA1, ACSL3, NOLC1, PCMT1, KCNA3, OSM, SLC16A10, CST7, GCSAM, RGL4, FOLR3, HEATR1, SHOX2, SLC51A, LIPN, IL10, DPH6, TCF7, MEF2C, TNIK, RP2, GPR174, MAPK14, OAT, RABGEF1, SORT1, LAT, JMJD6, TCN1, FTO, CCND2, CARD16, NAIP, BPI, HP, ARL11, LACTB, CR1, ZAP70, MT2A, DENND11, IDI1, TMEM185B, C8orf88, RETN, STAT4, CYSLTR2, SIGLEC8, CEACAM1, NDUFB3, FCMR, SESN2, IRF4, ENOSF1, ATP10A, TGFA, MPHOSPH9, AP3B2, TREML4, METTL9, GPA33, CABIN1, GRAP2, ORM1, PCOLCE2, KRI1, PHTF1, TMTC1, COX5B, CACNA1E, FAM151B, BRI3, ADCY3, CCNA1, CA5B, TPCN1, LARS1, DDIAS, TSR1, SMPDL3A, PBXIP1, CD3D, SLC68A1, SLAMF6, ZNF267, CFAP68, SIPA1L2, RAB19, SLC39A8, LCK, KCNJ2, RTN1, TCN2, IFI35, SERPING1, MRTFB, MCEMP1, EP400, SHOC1, LHFPL2, PADI4, THRA, DNMT1, RALGAPA2, OSCAR, PIGL, STOM, FUT7, TRIM32, G0S2, H3C4, PARP15, EBI3, STK3, TSPYL2, EOMES, JAK3, HK3, MKNK1, FCRL3, TLR5, GALNT2, GMFB, ARL4C, HPGD, SIGLEC5, BST1, DEGS1, CD96, CNKSR2, GALNT4, ATP11B, DOCK10, ST6GALNAC3, DDAH2, SULF2, ZNF573, BTBD19, JAKMIP2
Column: medi-104-e41267-s001.xlsx-Table_S3-SYMBOL

Genes (128): GZMH, ALOX5, CAMP, BASP1, KDM6B, FLOT2, CRYZ, MATK, DICER1, SERPINA1, SIGLEC9, GZMA, CSF2RA, AKIRIN2, SLC11A1, LMO2, AZU1, C5AR1, IL1A, CPEB4, H2BC12L, CCL3, GPR18, LILRA2, VMP1, PICALM, BMI1, H2AC18, ENO1, DOK3, ASAP1, RAB27A, SLA, SLAMF7, CDC42EP3, SEL1L, MYOM2, CD36, FFAR2, CCL5, HCK, GRN, SIRPA, CEBPA, PLBD1, STX3, ENTPD1, ABHD5, PPP1R3B, KLRB1, AP2B1, AQP9, JCHAIN, HLA-DPB1, ITGAM, ATXN1, PTPRC, ACOX1, ID3, PTX3, PRKCD, GNS, CCL4, H2AC7, AGTRAP, CPD, ANPEP, IL17RA, DGAT2, PLXNC1, CTSD, CFLAR, LILRA6, MAP1LC3B, CEACAM6, CRISPLD2, TIMP1, CYBRD1, FPR1, ALOX5AP, MGAM, TLR2, NCF4, IL7, IQGAP1, CD14, ADGRE2, FCGR1A, P2RX1, IL6R, RNF145, TSPAN13, BCL6, MMP25, CD58, H4C8, FNDC3B, H1-2, DNAJC3, CD69, CREB5, BRAF, DENND3, CDA, PVRIG, CRY1, CRTAM, CD55, CLEC4E, LAMP2, KLRC1, CCR9, DEFA1, SPI1, IGSF6, S100A11, TIMP2, LPCAT2, PHF21A, GZMB, CD63, SGMS2, GK, MAN1A1, MAOA, CLC, HDAC4, LIN7A
Column: medi-104-e41267-s001.xlsx-Table_S4-node1

Genes (137): TIGIT, HDAC4, BCL6, TIMP2, KLRC1, KDM6B, TECPR2, TRIM25, ERFE, H4C8, SMARCD3, DEFA1, SIRPA, IL7, LILRA2, CTSD, VIM, CEBPA, AP5B1, TSPAN2, CRTAM, RAB31, SUCNR1, MAP1LC3B, SEL1L, ADGRE2, FCRL1, H1-2, NABP1, SPI1, ENTPD1, TLR8, SGMS2, CCR9, SACS, GK, SLA, LPGAT1, PHC2, BMI1, S100A11, RAB13, SLC25A37, JCHAIN, CD63, PTPRC, PICALM, ID3, GK3, PYGL, H2AC7, LILRA6, FLOT2, CREB5, C5AR1, SIGLEC9, TLR2, CD69, FAR2, TIMP1, MYOM2, LAMP2, NAMPT, IL6R, GZMB, LPCAT2, PRKCD, SHPRH, PHF21A, FCGR1A, BRAF, STXBP2, IL1A, VMP1, CD36, HLA-DPB1, PVRIG, IL17RA, SERPINA1, KDM7A, CD14, DGAT2, LMO2, MGAM, TNFRSF10C, H2AC18, CDA, WIPI1, GPR18, NOC3L, CEACAM6, PTX3, CCL5, SPTLC2, ENO1, P2RX1, MTMR3, DEFA4, GZMA, ALOX5AP, SEMA4A, SLAMF7, ZNF708, LIN7A, CCL3, NQO2, CRY1, KLRB1, H2BC12L, GRN, KIF13A, STX3, NCF4, LTB4R, GZMH, KLRC3, ZYX, CAMP, FPR1, PLD1, SIRPB1, CD58, ITGAM, GLIPR2, DICER1, FOSL2, SLC11A1, IGSF6, IQGAP1, VCAN, ACOX1, RAB27A, CCL4, CD55, MATK, HCK, SLC24A4
Column: medi-104-e41267-s001.xlsx-Table_S4-node2

Paper: PMC11813005
